Paper: PMC8975251 (part 3 of 4)
Gene lists read by software from the paper's tables and supplementary files (Rummagene). Names were converted to human gene symbols, whatever the organism studied; row order is not kept.

Column: NIHMS1784575-supplement-Supplementary_Tables.xlsx-TableS7_Liver_EWASAge_3species-SYMBOL
Caption: We obtained methylation profiles of 382 DNA samples derived from 11 NMR tissues (**Supplementary Table 1**)
Genes (1290): ADCY2, WDR33, MMP20, IKZF2, ANK2, LTA4H, UNC79, MAFB, ELFN2, DSCAML1, AFF2, FOXO6, MYLK, MGMT, TWIST2, EHBP1, FNBP1L, SSTR1, EMX2, ZNF644, HOXD3, IRF2BP1, DYNC1I1, EEF1A2, EMSY, EN2, PEX14, RMP64, RERE, CAMK2A, NFAT5, CADPS2, MEGF11, APBB1, SIX3, MBNL2, DAZAP1, BHLHE22, FOXP2, WASF2, QDPR, DLX1, UBXN11, NR5A1, TTC32, SLC24A2, RAI1, IRX4, SLC35D3, VSTM2A, WNT8B, DCC, SLIT2, CLSTN3, NKX2-1, CBX8, CDC42BPA, CLEC2L, RREB1, SLC35F3, EML6, CCDC33, MSRA, PHLDB1, GBX2, AGAP2, DDX31, CLDND1, TEX38, SCN9A, EML5, NKPD1, PRDM13, MYCBP2, TEAD1, C2CD2L, KCNK3, NR4A2, EBF3, GRIN3A, PCK2, KAT6A, NRG2, DNMT3A, PKD2, SIAH3, ESYT1, ZFHX4, RIC8B, SCAMP3, NFIX, NPAS4, AHI1, MAPKBP1, GNA13, MAPKAPK5, B3GALT6, GRM7, KLF9, SCUBE1, CAMSAP3, LHX5, DHX30, CNNM2, MLEC, TET3, ESRRB, GABRA4, XBP1, FAM171A1, RBMS3, ZDHHC21, HES7, ZFHX2, SYNGAP1, INSM1, PPP4R3A, YLPM1, DMRTA2, BRPF1, TOX, TLX1, PHLPP2, REV3L, QTMAN, FOXN2, PLPPR1, SOCS7, NPAS2, CDH6, PITX1, OGA, FGFR1, SMAD6, RYR3, PREPL, PLCB4, ASIC4, OTP, FRMD3, KLHL14, SFPQ, LRP8, DGKB, RASAL2, HELZ, ATP11A, POU3F1, PLPPR2, SLC6A5, DAND5, HNF4G, ARHGEF28, PTK2, RSRC1, ELAVL4, NFIB, DUOXA1, PARVA, DLGAP1, AR, ASCC2, BRD2, GPR88, WNK1, SPTAN1, MID1, LAMC2, LRBA, OGDHL, BIRC6, SMURF1, ASTN1, EPHA8, RBM19, SYT7, SCRT2, HNRNPDL, GRAMD1B, SIX2, INPP5E, AK8, POU3F2, SOX9, PAN3, FAM193B, ARMC8, VGLL3, FGF8, NKX6-1, MRPS22, PKHD1, TRIO, GUCD1, CELF4, CDKN1C, PRPH, PUM2, ROBO2, SIM1, BCL9L, UBE2Z, NFE2L3, KCNA3, KCNH4, LUC7L2, KCNK12, PLAG1, RANBP6, ONECUT1, CD40LG, STAT3, MYCN, ZNRF1, ZNF503, PDE3A, OBI1, C1QL1, GLS2, EP400, ELK3, IRX5, SETD1B, MSI2, SLCO1C1, KCNN1, FGFR3, FRYL, TMEM218, FBXW4, CACHD1, MATK, USP35, KIF19, INPP5A, HIBADH, NEB, SMG1, HES1, SLITRK3, RAP1GAP, FAM193A, ZMYND8, RABGGTA, ZC3H7B, PTF1A, TRIM2, IER5L, FOXP4, FRMD4A, TPBGL, ROBO1, SALL2, RCC2, RALGAPA2, YPEL3, NTRK2, KIRREL1, MRPS9, CLDN18, ACACA, TSHZ1, WNT5A, GPHN, KCNQ1, TMEM121B, SAP30BP, CLCN3, IGF2BP2, HOXC5, JARID2, L3MBTL3, NKX3-2, NLK, MED13, LSM12, FAF1, DYRK1A, NUP214, ZIC3, SCUBE3, BNC2, BMP4, EDN3, SRGAP3, GRIK4, CNKSR2, FAM219A, GRIK3, SDK2, IGF2BP1, SOX14, ADD1, GRIA2, SYMPK, MYO18A, HOXD4, PJA1, MACF1, HEMK2, TAF4B, MEIOC, CORO1A, MEGF8, EWSR1, CHD4, MN1, KCNN2, NEUROD6, SORBS2, ATOSB, CPA5, GPRC5C, NAA30, KBTBD12, MAP7, PLEKHA6, HIF1AN, FAXC, KCTD12, LGI2, CHD5, SIK3, PELI1, PITPNM3, CHKA, PTPN4, FAM53A, SLITRK4, COCH, ZMIZ1, C6orf62, ZC3H14, SKOR2, PKDCC, EPB41L4B, UNK, DES, GREB1L, CCDC191, ERG, SUGCT, IL21, NPAS3, LMNA, PRDM6, CTNND2, TRPV3, MIB1, TMEM63B, HOXB9, NALF1, ANKRD44, SOSTDC1, GRIN2A, ARPP21, PTPRD, SAMD8, KIRREL3, BPTF, KIAA0319L, DDHD1, CLK3, KCNC1, CRIM1, CDK8, GRIK2, ARL4C, LCOR, ANKRD52, PIK3C2A, NPEPPS, KIZ, APPBP2, PAX7, CNOT4, NR4A3, HECTD3, RSPO2, CDAN1, TRPC3, SPOCK2, DTX1, EGR3, NKX1-1, SOX1, TRABD2B, PRDM15, ANAPC5, IGDCC3, JAG1, SGSM2, HOXD8, MEF2D, SGMS1, ZEB2, ANKRD55, EN1, SRGAP1, MTSS2, SYNPO, DMRT2, UBFD1, LMX1B, KCND3, HLCS, DNM1, RNF19B, HUNK, GLI3, SOBP, TFAP2B, CNNM4, SP7, EXOC7, URI1, SLC12A5, AGO3, PTPRU, GDNF, AATF, ITCH, CPEB4, RBFOX1, KCNQ5, ID4, RBM5, DDX17, PALS1, DNAJB5, LMO7, SRSF12, SUPT5H, VSIG8, HCN1, LZTS2, POLL, NPR2, CALM3, PLXNA4, TMEM266, CACNA1G, RAD54L2, DHTKD1, SHOX2, MEPCE, SALL3, PDS5A, NTNG1, MSX1, PPP1R3F, FGF11, PAPOLG, CACNA1D, DACH1, JADE1, SNX27, SKI, SORCS1, PURA, NKX2-3, VIPR1, MVB12B, FGR, FGF6, GPATCH8, MRM1, NKX2-8, ASCC3, XPO7, ST7, AJAP1, FZD1, GSX1, BCOR, CACNA2D2, THADA, RIOK1, GABRG3, ARHGAP20, HABP2, HIC1, SLC8A1, TAF4, HMBOX1, PCDH17, MMP16, RUNX1, NR2F2, HOXB3, FOXA2, LGR6, MECOM, CACNA1C, TSEN2, CHD7, CACNA2D3, KCNJ9, SOX6, ARID1B, TSPAN9, ZFPM2, SLITRK5, PSD3, HOXB5, PRR12, DIAPH1, SKAP1, PTPN13, FOXB1, SNX11, UNC80, SEMA3F, ID1, PARP6, HOXA11, MYH10, RASGRF1, PRDM12, PPP1R3A, USP24, SASH1, TENM4, LTBP4, CTIF, KDM5B, POU4F2, EIF4G3, PLCL1, EPHA5, NF1, JMJD1C, MAML3, RSBN1, WWC1, TXNDC11, AMER2, RNF38, PARD3B, PRKAA2, KREMEN1, NR1D1, CREBZF, NOL4, SPAG9, PRDM16, CNOT11, WDFY3, CCSER2, ABCC5, DOCK7, LINGO1, ASXL1, SLC6A9, TUBG2, SETBP1, NHLH2, SKOR1, TAOK2, INPP4A, POU2F1, PCF11, ITPR1, DLX2, MEF2C, FLNB, MMP15, KIF3C, ARHGAP23, EHD3, CDH7, SPOPL, ZSWIM6, KLHL32, AAK1, GALNT16, ZC3H3, INO80D, FAT3, GTPBP2, POU4F3, COL8A2, ZIC5, HDAC9, IQSEC2, HOXC11, BSN, CACNA1I, MSL1, MSANTD2, FTO, SP9, ADGRL3, MAGI1, TNRC6C, CHRM4, ZNF536, UBTF, HNF4A, TSC22D1, CREB5, EPHB2, INSIG2, HOXA6, LOXL1, SMYD2, FGF12, SORCS3, DAB2IP, ZFP36L1, MAP3K10, ZIC4, BRINP3, MED13L, ARID5A, PTCHD1, ATXN7L1, FGGY, CLK2, ZBTB7C, FOXF2, PCDH7, TRIM9, NCOR1, UBR3, TFAP2A, NFATC2, ASCL1, PRPF40B, ATXN2L, FOXQ1, HOXB6, CSTPP1, CLYBL, HOXB7, RGMA, CYB561D1, SCN8A, PTBP2, BRD10, NME6, FGF14, LRP4, PER1, RHBG, HOXC13, VPS13D, NHSL2, ANKFN1, CCNL1, PTP4A2, LMX1A, FMNL1, NFRKB, FRMPD4, PAPPA, SMG6, CREM, FZD7, ZIC1, HERC1, ALPK3, CDIN1, FBXO11, PRKCB, HECTD1, CADM2, SLC6A7, HECW2, SALL4, PPP3CB, CACNA1S, CCDC39, KCNA2, SCN2A, MOV10L1, GFRA1, PDE4DIP, ISL1, TFAP2C, GRID1, MEIS2, SMARCA1, RGS12, SFSWAP, RBFOX3, KCNJ10, FEV, ENPP2, TEAD3, SYPL2, XRN2, HOXA1, UNC5D, NAV2, MVK, TSHZ3, SPEN, ZNF462, ZNF827, ADGRB1, CRYBA2, ZNF521, CFAP77, ANTXR2, CBFA2T2, HOXA7, KIF21B, OTOF, ZFHX3, DGKI, NEUROD2, RFX2, LHX1, TSPAN31, POLG, TPST1, NTN1, MRTFB, TSHZ2, ABL2, RBM20, ARID1A, SLC4A3, FOXA1, LHX6, MICAL3, KICS2, LRMDA, PAX3, EXT2, RHOBTB1, C1orf87, SLC44A1, FAM169A, SLC38A10, PPP1R15B, PSD2, CHERP, TRIM8, HUWE1, CLCN1, SETD2, KCNIP2, EVX1, TNK2, CCDC85A, MPDZ, EVX2, TCF7L1, KCNH7, TWIST1, PALM2AKAP2, CELSR2, TBC1D22A, GRIA4, RGS7BP, FOXC1, PRRX1, NEK6, CCDC171, CDX2, TENM3, ITPR3, SEC16B, SAMD4A, AGBL5, HOXA2, ADAM22, C2CD5, SIX4, CYP26B1, ATXN2, HECTD2, ADAMTS16, SLC26A5, MED12, CMIP, SMAD7, ZNF703, STXBP5L, GCG, LARP4B, APBA1, COG7, CNTLN, SLC12A3, LRP1, AREL1, SCN3A, FAM131B, TOE1, ETV1, CDK5R2, SLC35B3, PSD, GRM8, NSMF, ACAP2, PPFIBP2, MFN1, PHIP, CHIC1, KCNMA1, C1QL3, MAFF, MASP1, RYR2, PAX5, KIF5C, CD248, RAPGEFL1, SH2D3C, SRRM4, KCNH1, USP28, CACNA1A, KLHL21, NOX3, TOX2, MAFA, CDH8, CACNA1E, CEP128, EPHA7, NEO1, DRGX, APOB, EBF4, BARHL2, CHD3, ZEB1, TLE3, FAM43B, MYL6B, SOX4, MAP2, SRSF11, IRX6, AKAP6, ASB18, USP54, SH3PXD2A, MAST4, AEBP2, CNTN4, SRRM2, BAHCC1, SRSF4, NTM, SLC14A2, EBF1, SND1, ANGPT1, SP6, NLGN1, CORO6, NBEAL1, ARIH2, SMARCA2, SLC9A5, PARD3, TFAP2D, UBE2Q1, KANSL1, DBX1, CCN1, UBE2R2, MLLT10, GFI1, PPFIA3, GRB7, ZNF217, PDZD2, ZBTB18, USH2A, TAL1, LMOD1, CYP7B1, CDH13, SLITRK1, MBP, NR2E1, GATAD2B, HELT, PTPRM, IRX1, GPR173, PTGER3, FBXO38, ADRB1, TRHDE, EGFLAM, GSX2, MED12L, SOX12, ZSWIM5, FAP, KLHL29, PCDH9, SLC7A2, KAZALD1, OVOL2, FBN2, DLX3, HTR6, KMT2D, HOXC12, GNAL, TMEM260, ZNF692, SCN5A, KDM6B, HIVEP3, EDA, AOX1, CSMD3, ZNF740, FOXG1, MYEF2, SORL1, PGAP2, COLGALT1, ANK1, ARHGAP21, NOG, DLX6, FOXL2, BMP2, PDIK1L, MYO1D, ING4, FKBP7, VAX1, PTCHD4, HHIP, MACROD1, UACA, LTBP1, CPEB3, PPP1R1B, INTS1, WNT11, ZCCHC3, NACC2, C1QL4, DLGAP3, MEX3C, CHD9, ABTB3, RBFOX2, DLK2, HAND2, TRIM71, CNOT1, CDON, ADRA1B, MYT1, ADGRL2, CNTFR, HECTD4, SLC22A15, XYLT1, ZBTB7B, TJP1, GALNT18, MSTN, DDX6, KIAA1217, JAG2, ZBTB38, GDF6, KCTD10, DLG2, UBR4, DNAH11, RIMS3, MINK1, HOXA13, MKNK1, TBR1, MIDEAS, RGS8, MBIP, WNT1, ZC3H11D, PRR7, RHBDF1, GALNT12, DENND1B, MMP24, NDST4, PKNOX2, SYT6, COL5A1, MEX3A, RIMS2, PTPRZ1, SHANK3, GTPBP1, TYW3, GALNT13, KIF26B, SANBR, PPP1R9A, UBN1, KDM5A, TCF24, TLE1, NAV1, TFEC, PAX9, DENND1A, BEND3, XKR6, BTRC, TBX2, ERI3, MAP7D1, FBXO33, GRIN2B, CPA2, TENT5A, DSCAM, GRM5, GBF1, GLIS1, RNF123, ZNF326, GIGYF2, CLPB, PAX1, ARHGAP15, PHOX2B, WDR26, MCTP1, IFT43, SMIM23, ZSWIM8, ME3, LBX1, MACROH2A1, IKZF4, FGF9, OLIG2, HDDC2, PUM1, TLX3, ADAM11, GATA4, IRX2, NCAM1, GABBR2, GARRE1, PRMT8, TLN2, GRIA1, SPATA6L, ANKS1A, HOXD9, PABPC1L, GATA3, RXRA, JPH1, TRPS1, RUNX2, CBX5, NIPBL, PHF13, MMP2, KCNQ3, RELCH, FEZF2, GRHL2, ARK2C, INO80, NR6A1, HOXA9, SMAD4, PRDM10, ZNF143, IRS2, PCNX3, SLC17A6, DMRT1, MYCL, DEFB110, RELN, LTBP3, ACTN1, DST, LHX4, ZIC2, HGF, LDB3, SATB2, TECTA, PPARGC1A, ANKIB1, TNKS, ARAP3, TRIM66, TBX3, CUX1, STAG1, CELF3, NEDD9, IRX3, FBXL7, HES5, KCNC4, DLG4, ANKRD17, ACKR3, CAMTA1, IKZF1, EPB41L3, CELF2, MTMR3, EZH2, WNT2, SP8, SOX21, SCAF8, POU2F2, FNIP1, TET1, WEE1, TRA2B, CIC, PNN, HAPSTR1, OTX1, RELL2, PRKD1, HAND1, PCDH10, INVS, MAP3K12, SULF1, SCYL3, PTGR3, BLTP2, VWC2, NAGS, POMC, BCL6, DNAJC22, COPA, FAM181A, HMCN1, KCNT1, TRIM67, MNX1, CTDSPL, INPPL1, PAX8, HAO1, PHF21A, MADD, TNRC6B, MIGA1, KALRN, HOXD12, NSD2, SORBS1, TP53INP2, DNAH6, FGFR2, ADAMTS5, IL17B, ZNF281, EPC2, RRP15, KDM2A, PRDM8, AGAP1, TOX3, NKX2-2, RSF1, HNRNPM, GNPTAB, GAS1, TRPM3, MEDAG, NLGN2, TCF4, SPRED3, SLC8A3, FAM76B, PROX1, NR2F6, DAB1, CLTA, DYRK1B, LIMCH1, CLASP1, HRK, ASIC2, ADGRB2, CEP112, NRN1, ABLIM3, PAX2, DDN, LURAP1L, ST8SIA3, POU2AF3, LRP1B, SON, ABI2, PHACTR2, SMAD5, ZNF618, CHAMP1, ZNF711, R3HDM1, MYO9A, ESRRG, HDAC7, TAF5, RIMBP2, LRP5, SLC25A13, PHLPP1, DIAPH3, DNAH1, EVA1C, SRCIN1, CTNNBL1, TMIE, CAMK2G, BACH2, PBX1, INHBB, LRRC7, GSC, CRYBA4, AKAP8L, VSX2, GRIA3, HOXB2, R3HCC1L, GSE1, SPRY2, VGF, ERBB2, DHX35, NRG1, PTCH1, PLXNA2, KLF12, PCBD2, AXIN2, BCL11B, VPS37D, KIFC3, NFE2L1, DIP2B, SPTB, WT1, PPARGC1B, ERG28, BARHL1, CIROZ, PLD2, GRK2, UTRN, ARHGAP26, KAT6B, DMBX1, DUSP7, OGT, USP19, CYFIP1, UNCX, LNPK, CDK5RAP3, NEK7, ADCY5, SKIDA1, TBC1D5, TBX4, ZMYM4, SETD5, AP3B1, HOXB4, UNC5A, USP7, ARID5B

Column: NIHMS1784575-supplement-Supplementary_Tables.xlsx-Table_S8_Divergent_in_NMRblood-SYMBOL
Caption: We obtained methylation profiles of 382 DNA samples derived from 11 NMR tissues (**Supplementary Table 1**)
Genes (148): CDK13, ZBTB40, BAHCC1, USH2A, BRD2, PKHD1, FMNL1, NNMT, SKIDA1, FGD4, KCNJ4, GAPVD1, DACH1, RFX2, TSHZ2, ZFPM2, GRIA4, ADGRL2, FOXP2, INPP4A, NDUFAF3, SCN4A, CADPS2, SLC6A9, HOXB5, PROX1, CORO1A, MARCKS, PBX1, SMG7, MECOM, PTCH1, LRP5, HOXB6, INPPL1, TRPS1, SAP130, SOBP, RSBN1, TSHZ3, RUNX2, NRXN1, LDB2, RALGPS1, OGA, MN1, TRPV3, APBA1, MDFIC2, RELL2, FAF1, ZNF692, WASF2, UBR4, TCF4, ZFHX3, CLK2, CDIN1, NHSL1, RYR2, KCTD2, PCNX3, GATA3, AGAP1, TCF7L2, ANK2, ZNF462, ELAVL4, RASAL2, DENND5B, CELF4, TJP1, KIF5C, BCL11B, JARID2, SAMD4A, OLIG1, ZNF521, TENM3, PPP4R3A, KCNQ4, PITPNM2, TFEC, MAML3, EBF3, ADAMTS9, FOXO6, FHIT, ZNF536, DLX1, ZEB2, ARID1A, PAX5, HECTD3, PCDH7, HOXB3, ATXN2, NOG, PRDM16, TRPM3, ARHGAP15, PAX2, CARM1, LNPK, FAM53A, TOX, DHX30, NRG2, MSI2, CACNA1A, ZSWIM6, KCNMA1, CNTLN, SPRED3, MEIS2, CSTPP1, BCOR, BCL9L, ARAP3, SOX4, EBF1, ASIC2, XPO7, DSCAML1, BACH2, MGMT, RBFOX1, PDZD8, KIZ, CDC42BPA, TENT5A, NCAM1, KIRREL3, LRMDA, AR, KDM5B, EYA1, TAF5, UTRN, AMPD3, NPAS3, FST, CCDC33, LRP1, PPARGC1A, JADE1, C1orf87, NLGN1

Column: NIHMS1784575-supplement-Supplementary_Tables.xlsx-Table_S9_Divergent_in_NMR_skin-SYMBOL
Caption: We obtained methylation profiles of 382 DNA samples derived from 11 NMR tissues (**Supplementary Table 1**)
Genes (58): PRRX1, CELF4, NFIA, MAPKAPK5, TLE1, PAX3, DAND5, CLDN18, CLK3, ATP6V0A1, POLG, FGF9, CACNA2D2, TBC1D5, SEMA5B, BCL11A, MDFIC2, PKHD1, TOX, MACROD2, SPEG, KDM2A, RBFOX1, HRK, CDH22, CEP112, ZFPM2, RYR3, EVX2, CDH23, SLF1, PCDH7, DHX35, ZNF536, FGD5, CACNG2, VAX1, NRG3, ZEB2, GRIK3, PROX1, KCNMA1, EBF1, GDF6, RNF220, HOXD13, TFAP2A, SLC14A2, ANKS1A, PRRC2B, ZNF521, ISL1, CCN2, HOXA2, PCDH9, SKIDA1, ZFHX3, PRR7

Column: NIHMS1784575-supplement-Supplementary_Tables.xlsx-Table_S10_Divergent_in_NMRliver-SYMBOL
Caption: We obtained methylation profiles of 382 DNA samples derived from 11 NMR tissues (**Supplementary Table 1**)
Genes (16): NFIB, R3HDM1, NLGN2, ZNF692, RAI1, TTC32, POU2F2, NKX6-1, SMAD7, ZFHX3, ERI3, DENND1A, NFIX, NRG2, ASCC3, PARVA

Column: NIHMS1784575-supplement-Supplementary_Tables.xlsx-Table_S12_Age_only_NMR_primate-SYMBOL
Caption: We obtained methylation profiles of 382 DNA samples derived from 11 NMR tissues (**Supplementary Table 1**)
Genes (204): ZFHX4, HAND1, SMAD5, SP9, POU3F1, TWIST2, NRG2, EVX1, SPIRE1, DAB2IP, POU4F3, PPP1R1B, ADAMTS16, POU4F2, FOXB1, LINGO1, ZEB2, NR2E1, ZMIZ1, ST8SIA3, ZIC1, UNC79, BTRC, FNDC3B, TFEC, E2F3, BCL9L, ZNF282, TLX3, FEV, SMAD6, PCDH10, EEF1A2, TRPS1, POLG, PRDM13, NKX2-3, CDK8, EPHB2, SLC12A5, ZBTB18, CACNA1I, IER5L, SOX6, JMJD1C, ONECUT1, PURA, IKZF4, FST, EGR3, TENM4, SCUBE3, PEX14, EBF3, CNOT11, LRMDA, DACH1, KCNA3, BACH2, ARL4C, URI1, HERC1, GATA3, UNCX, PKNOX2, XPO7, EVX2, DLG4, NOL4, SORCS1, PAX2, HIVEP1, TRPC7, MEIS2, PHOX2B, ANKFN1, OTP, ZNF503, TFAP2A, HOXC11, DRGX, ZNF521, EWSR1, TCF4, ANK1, IRX5, DMRTA2, TNRC6C, HOXC12, SLC14A2, GRIA4, FOXG1, TLE3, DNAJB12, KDM2A, CADPS2, PAX5, VGF, PAX7, NTN1, NEUROD6, B3GALT6, ZFHX3, KLHL14, PDIK1L, NIPBL, BARHL2, SETD5, MECOM, TRIO, GPATCH8, INO80, KLHL21, ANK2, NAA30, DMBX1, AGAP3, SALL3, OGA, PCDH17, STXBP5L, MNT, PAX9, MEF2D, TPBGL, SP8, SLC35B3, SLC17A6, SIM1, HOXC5, POMC, KCNC4, NPAS3, ELK3, RSBN1, TTC29, ZIC5, HOXA11, HPSE2, GLIS1, EBF1, SLC15A5, IGF2BP1, AMER2, EPHA5, CHD7, SYT6, RNF220, NKX2-2, NKX2-1, SIX2, CELF3, ANKRD52, TSPAN31, ZIC2, GRIA1, EN1, TBR1, DCC, POU3F2, SAP130, LBX1, DLX1, CSMD3, SCRT2, PRKD1, KIF5C, PTGER3, FEZF2, CACNA1E, ZNF536, DBX1, SCN3A, FKBP5, NR4A2, OTUD7A, GATA4, HOXA13, TRIM8, CELF4, RAI1, CREBZF, ZSWIM6, FOXQ1, EN2, KAT6B, KIRREL3, TSHZ3, ASCL1, NKX1-1, MSX1, ETV1, TLE1, GSX1, SDK2, CNNM2, MSL1, HDAC9, SLITRK1, IGDCC3, GBF1, EMSY, TFAP2B, SOX14

Column: NIHMS1784575-supplement-Supplementary_Tables.xlsx-Table_S12_Age_only_NMR_primate-flank_geneIds
Caption: We obtained methylation profiles of 382 DNA samples derived from 11 NMR tissues (**Supplementary Table 1**)
Genes (104): POU3F2, FST, NKX1-1, TWIST2, NKX2-3, EPHB2, NR4A2, KAT6B, SIM1, DNAJB12, CACNA1I, SCRT2, ANKRD52, SP9, TNRC6C, CNOT11, CREBZF, OTUD7A, PPP1R1B, KIF5C, AMER2, HOXA13, BARHL2, ZSWIM6, EN1, GPATCH8, KLHL21, FOXG1, GLIS1, TLX3, HERC1, ZNF282, PAX9, EEF1A2, ADAMTS16, ANKFN1, IGF2BP1, SIX2, KDM2A, FKBP5, NKX2-1, FOXB1, PRDM13, SMAD6, KCNC4, GATA4, SAP130, BCL9L, DBX1, DMRTA2, POU4F3, EBF1, PKNOX2, PEX14, HOXC12, CELF4, RNF220, E2F3, ZIC5, PURA, OGA, NAA30, HPSE2, NEUROD6, SALL3, PAX2, ZNF536, NPAS3, TLE1, EN2, ZFHX3, EVX2, IER5L, GSX1, IGDCC3, FOXQ1, HAND1, DCC, ONECUT1, POU3F1, KCNA3, TBR1, DRGX, KLHL14, TPBGL, PHOX2B, FEZF2, ST8SIA3, HOXC11, MSX1, PAX7, EVX1, ZIC2, MECOM, POU4F2, PTGER3, SLC17A6, SLITRK1, TRIO, ARL4C, EWSR1, TFAP2A, CDK8, DLX1

Column: NIHMS1784575-supplement-Supplementary_Tables.xlsx-Table_S14_genAge_overlap_NMR-Human_SYMBOL
Caption: We obtained methylation profiles of 382 DNA samples derived from 11 NMR tissues (**Supplementary Table 1**)
Genes (27): NR2E1, PRKD1, MEIS2, POLG, MNT, POU4F3, PEX14, STXBP5L, GBF1, NAA30, PKNOX2, SIM1, SETD5, NPAS3, SLC12A5, POU4F2, SMAD6, TFAP2A, CELF4, IGF2BP1, SMAD5, CADPS2, KCNA3, POU3F1, TFEC, ZMIZ1, CELF3

Column: NIHMS1784575-supplement-Supplementary_Tables.xlsx-Table_S15_GP_NMR_ProtRNA_liver-SYMBOL
Caption: We obtained methylation profiles of 382 DNA samples derived from 11 NMR tissues (**Supplementary Table 1**)
Genes (118): PAX2, FOXB1, IGDCC3, MECOM, PCDH10, KIF5C, IGF2BP1, BACH2, HOXC11, AMER2, EVX2, BARHL2, DMBX1, TFAP2B, ZSWIM6, DAB2IP, POU4F2, SIX2, SOX14, GBF1, EEF1A2, HOXC5, PAX5, OTP, TBR1, TENM4, BTRC, SMAD5, HOXA11, EN1, TRIO, SETD5, NRG2, HOXA13, PEX14, HOXC12, FOXG1, TWIST2, HERC1, GLIS1, ARL4C, TRPS1, PAX9, XPO7, NOL4, RAI1, EPHA5, PHOX2B, DLX1, FEV, PTGER3, HAND1, OGA, SORCS1, NKX2-1, UNCX, ZIC5, ZIC1, EBF1, FEZF2, KCNC4, EVX1, TLX3, TFEC, ANKFN1, POU4F3, NPAS3, VGF, ZIC2, SALL3, TNRC6C, NKX2-2, SCRT2, TCF4, SLITRK1, TPBGL, IRX5, DMRTA2, MSX1, NR4A2, SCUBE3, PCDH17, PKNOX2, B3GALT6, SOX6, ZEB2, PDIK1L, NEUROD6, ADAMTS16, KLHL14, LBX1, DBX1, NR2E1, TFAP2A, KDM2A, MEF2D, IKZF4, FOXQ1, SLC17A6, PURA, ASCL1, GRIA4, DACH1, NTN1, TLE1, EN2, CELF4, CREBZF, POLG, ETV1, NKX2-3, UNC79, SIM1, POU3F2, EBF3, SLC35B3, ZFHX3, SDK2

Column: NIHMS1784575-supplement-Supplementary_Tables.xlsx-Table_S16_Queen_mainEffectBlood-SYMBOL
Caption: We obtained methylation profiles of 382 DNA samples derived from 11 NMR tissues (**Supplementary Table 1**)
Genes (36): ACVR2A, FANCL, PITX1, MEIS1, CNOT2, PRDM12, PLCB1, PCDH7, USP25, MPPED2, FZD1, ZBTB16, AKAP6, KCNH4, SHISAL2B, TOX, UNC79, ATXN7L1, TXNDC16, CACNA1E, MBNL1, MIB1, CHD2, PKNOX1, ZRANB2, NTNG2, MXI1, DAB1, HOXC4, FGF1, PITX2, ADGRL2, OPN4, TMEM158, PRDM6, SLC4A3

Column: NIHMS1784575-supplement-Supplementary_Tables.xlsx-Table_S17_Queen_mainEffect_skin-SYMBOL
Caption: We obtained methylation profiles of 382 DNA samples derived from 11 NMR tissues (**Supplementary Table 1**)
Genes (153): RNF220, USP25, KALRN, GRIN2B, HABP2, NPAS4, BCL11A, FOXG1, CNR1, THRA, ERBB4, SOX6, POLA1, KMT2D, TLE4, ZEB2, CCDC39, FRMPD3, MEPCE, GLYR1, ESRRG, ZNF503, KLHL14, TENM3, JPH1, PMFBP1, CXADR, NFIB, CDH8, LSAMP, RIC3, DACH1, DLGAP4, POU3F2, PGPEP1L, ZFHX4, NHEJ1, CELF4, NPAS3, BHLHE22, EBF2, ADGRA3, CDKN3, ZNF618, PAX5, POLL, PID1, DELE1, TSHZ3, TBCA, ST18, LMO1, SOBP, ARL5B, APBB1, ZNF423, BCL9, SLC35B3, CACNA1G, FRK, USP47, AHI1, TFEC, HOXB9, DYSF, DMBX1, USH2A, CUL9, KCNU1, XPO7, TMEM161B, FBXL2, STAB2, NT5E, PEX2, OBI1, SMARCA2, TRPS1, PRKAA2, GPATCH2L, EYA1, FANCL, URI1, FIGN, PRKD1, CAMKMT, SHOX2, SCRT2, UNCX, ZNF536, LRMDA, CELF2, MAP3K7, NR2F2, EIF4E3, LHX1, CNTFR, SETD2, RGL2, MPPED2, TENM2, RORB, ADAMTS6, SOX5, SIX3, DENND1A, POU5F2, CASK, CLVS1, VRK2, ERI3, PROX1, RASEF, TOX3, LRBA, ICOS, PSAT1, MEF2C, HOXC13, BCOR, SLC26A7, CHPF2, TOX, MDFIC2, IL17RE, SNX7, MECOM, NKX6-1, ANKFN1, NR4A2, HOXD9, BCAS3, TENM4, LCORL, CDIN1, MRPS9, RALGAPA2, ZFHX3, IQSEC3, NLGN1, ANAPC5, POLR3A, ID4, HECTD3, SOX2, BARHL2, UTP11, VSX2, DLG2, RANBP17, PIK3C3, DNAJC24, PSMD7

Column: NIHMS1784575-supplement-Supplementary_Tables.xlsx-Table_S18_DistinctAging_Queen-SYMBOL
Caption: We obtained methylation profiles of 382 DNA samples derived from 11 NMR tissues (**Supplementary Table 1**)
Genes (188): PAX6, CSNK1D, NR4A2, HOXA6, C15orf61, RUNX2, ZFHX4, RAI1, KLHL1, PBX1, CDK6, ZFPM2, ACTRT3, PHETA1, ERBB4, CELF4, GPR84, AUTS2, HOXC5, POU3F1, DACH1, MSI1, MPPED2, RSBN1, NRXN3, LMO4, SARDH, SORL1, CGNL1, SOBP, SP8, FANCL, FOXP2, C1QL4, PKNOX2, CALCOCO1, CXXC5, PDE1B, BAHCC1, KCNIP1, GRM7, ACSS2, HECW2, TENM2, DNAJC24, EIF4E3, RFX4, PBX3, ACSS3, TTC32, SETBP1, DYSF, MEOX2, PTCH1, FOSB, HOXC11, MEIS2, ANKRD28, WNT8B, IGF2BP3, NKX2-5, PLAG1, POU4F3, NR2F2, SMUG1, MBIP, ZNF521, ZEB2, CRTC2, KLHL14, BCL11B, BTRC, UNC5D, RABAC1, FGF8, SLC26A7, FAM131B, LRMDA, PANX2, HECTD3, BCL11A, FHIT, RASEF, ARHGEF28, GRM1, DLL4, PMFBP1, RMND5A, DLX5, RNF220, DPY19L3, ERFL, TLX3, FZD4, GTPBP6, KCNU1, HOXA10, KCNMA1, AP1AR, FIGN, PAX5, HOXA2, TFAP2B, TFAP2A, BRD2, MARCKS, ZMYM4, RBM4, UNC79, PDE2A, MVB12B, CADM1, EVX2, SMG6, DNAH11, ZNF503, G3BP2, CNKSR2, ID1, FBXW7, ZNF608, PSD2, YTHDF1, HOXC8, EN1, BARHL2, MEIS1, URM1, ROBO1, CRIM1, ERG, BCAS3, HOXA11, KLF9, AMPD3, ANXA1, CTNNA3, TENT5A, SOX2, CAMK2N1, GPR26, CDIN1, SIX3, RFX3, PHC2, GPC5, PNKD, LDB2, FOXG1, EGR3, FGF9, BCL9L, AMPD1, NPAS3, RABGAP1L, TSHZ1, POU4F2, CASZ1, ZBTB20, DDR1, GATA3, CUL9, BIN3, POU5F2, HOXC4, IRX5, WASF2, DLX1, CTNNA2, PTH, EPHB1, NCAM1, UBTF, GADL1, ZIC1, ZFHX3, HHEX, EBF1, CHD5, IKZF4, SLC12A5, KCND3, KCNN2, FKBP5, CDCA2, NKX2-2, RNFT2, TCF4

Column: NIHMS1784575-supplement-Supplementary_Tables.xlsx-Table_S20_NMR_clocks-SYMBOL
Caption: We obtained methylation profiles of 382 DNA samples derived from 11 NMR tissues (**Supplementary Table 1**)
Genes (508): PDX1, CHKA, TSPAN17, SCRT2, LRP1, RELN, ZMYM4, RALGAPB, ESRRG, MDGA2, LNPK, TANC2, PTGR3, MAPKAP1, SORL1, LRMDA, PLAG1, WFS1, DUSP6, PPIC, HOXC6, ZNF451, OLFML2A, ACTRT2, PTX3, MBNL1, PHC2, HES1, RBM41, HIVEP3, PRRC2C, C2CD5, MAPRE3, JADE1, LMO4, ENOX1, NPFF, SKIDA1, GARIN2, KCNJ9, CADPS2, ZIC1, FLNC, QTRT1, ZNF507, CHD3, AKTIP, LBX1, WDR81, OTX1, TMTC2, GPC5, PTPA, SLC5A11, UTP11, ZFHX3, LHX9, KCNIP2, FGF14, GRIA4, ABCC4, DLG3, COL5A2, TMEM33, ST8SIA4, ZNF618, DBX1, CACNA1D, SPNS3, OTP, STIM1, LDB2, LHFPL4, TNPO2, LRRTM1, ZNF608, HOXD4, TCF3, WDR6, NRXN2, MNT, LMX1B, OXGR1, UBTF, DLX1, TMEM63B, SNX31, SLC25A4, NLGN2, RORA, METTL3, FOXO6, FOXA2, GLYCTK, ACHE, DMPK, NTNG1, POU4F1, CYLD, ZC3H3, FBXO33, ACACA, CRH, MRPS18A, SFSWAP, CMIP, AP3B1, ZSWIM8, NPAS3, SLC44A1, ME3, PTGER3, AGO3, PDK4, RRP15, ADAMTS6, LTBP3, TMEM174, DMRTA2, PBLD, GABRA4, NRP2, RBM12B, PDSS2, TIMM44, BARHL2, RPRD2, OPCML, ADRB1, HAPSTR1, KLF9, DMBX1, MRM1, HDAC7, NUMA1, AMZ2, VSX2, SNX22, KDM6B, PAX7, DGKB, CNKSR2, HOXA7, POLR3A, RSF1, UMPS, NOP56, DERA, PRDM13, NMS, PURA, BCL2L2-PABPN1, HSD17B12, ELAVL2, YPEL3, CELF4, PAH, CD34, ZBTB16, LAMP2, ZBTB7C, TFAP2A, LDAH, RASSF8, USP5, LHX2, BCL11B, ITGA1, SALL1, SPRED1, BRPF1, AREG, PAX2, ONECUT2, ACTN4, HOXC11, GRIP2, TNFSF13, HOXD12, INSC, ATXN2L, PBX3, PCDH7, SLC36A4, MEIS2, SLIT1, HIF1AN, TUBG1, ZNF483, YLPM1, AK7, SH3GL2, FLOT2, HIC1, CCDC191, CDH7, NFIB, PEX14, PPP1R21, CHST8, HECTD1, IRX3, MED14, IKZF2, TTLL12, GRIA1, RAB11FIP2, TENT5A, ING1, JMJD1C, NRSN2, INSIG2, PYGM, POLG, RAB39B, CDK15, CA10, ZFAND2A, SLC17A6, FGFR2, RABGAP1L, AMBRA1, GTF2A1, TPP2, ALOXE3, ROMO1, DNAJC24, ACTN1, FGF9, KLHL29, FST, MED12L, PRPF39, IGF2BP3, ADGRL1, POU4F2, ANAPC5, BNC2, MAGI1, CPEB4, PSME3, STAG2, TRAPPC12, SEMA5B, WNT3, FPGT, PITPNM3, SLC2A12, CDH13, RMDN1, PRKAR2B, LDLRAD3, TMEM198, DPYSL2, ZNF638, LYRM1, RNASEK, GATA2, NOL4, FOXB1, OGA, ITGB8, PTPRD, MDFIC2, HECTD3, HAND2, DYRK1A, GATA3, NHS, MIDEAS, LDB1, KDM2A, FEZF1, KIF26B, PAPOLG, ANAPC16, RNF220, OLFML3, TUBGCP3, SEPSECS, IPO9, NKX2-8, LMO1, MAB21L1, SATB2, SLC25A12, SLC35B3, HOXC12, LHX4, MSL1, EVX2, ABI2, PAM, MN1, HIVEP1, VWC2L, LAMC1, BEND5, SLC6A5, RBM5, TSHZ3, TRIB2, UBAP2L, SHOX2, NAXE, HOXA11, CRK, WDR5B, OSR2, ARB2A, VGF, ZNF438, RERE, IGF1R, RAI1, CADM1, CALCOCO1, TTLL11, SALL3, LINGO1, HOXC5, KIAA0408, PCOLCE, MUL1, LMAN1, MBTD1, BTRC, NOLC1, XPA, FOXP4, APPBP2, B3GALT6, BIRC3, IKZF1, RHBDF1, ZEB2, ACVR2A, LGI1, RREB1, NR2F2, E2F3, EGR3, BCL11A, MBNL2, CCDC17, ZBTB10, GRIN2B, WRAP53, GPR6, ZNF143, NTN1, AP1G1, TWIST1, DENND1A, SPDEF, CASZ1, SOCS7, IRX6, ID1, SPTBN1, KLHL14, NFIA, LRBA, FGF7, SOCS3, GSX2, MAP2K6, DDX17, SLC32A1, ZSWIM6, RFX3, TENM4, SLC7A8, KCNQ1, HOXB8, KCNH1, KCNN2, CAMKMT, TCF7L2, NPEPL1, CHD4, RNF19B, MSH2, HS3ST5, FAM120A, ADGRB2, MEIS1, NR2E1, TMEM161B, DNAAF10, TSPAN1, ZNF521, AUTS2, FXR1, TMEM71, SLC44A2, PBX1, EXT1, NFYC, GORAB, RBFOX2, KDM3B, GUCA2B, KLF7, ISL1, HOXC8, DGKH, ARID4B, RNF145, F12, PAX5, FGF5, STARD10, SRGAP1, PCDH9, GRM7, ZBTB20, PPP1R1B, PAK3, NLK, KCNG3, PTPRE, DUSP5, AGAP3, C6orf62, NFX1, CDH24, IFNGR1, ZNF462, SMG6, PTGS1, UBIAD1, CDC27, PRC1, ERI3, TLX3, EYA2, CGNL1, ELOVL7, DIAPH3, CBLN1, CDIN1, ZNF574, CIC, SON, NPTN, HOXC4, MAF, PKNOX2, SLC18A2, PRKCE, ZNF536, UNK, MGST2, ATP5F1B, LPP, WNK2, FANCL, TRIM8, MEF2C, PTPRA, PAX6, ARID5B, DOK3, CADM2, PDE3A, MECOM, CUX1, ETAA1, PKNOX1, MDGA1, SLC39A5, FKBP5, PRDM16, ZDHHC17, MTOR, FIGN, NDP, SMARCA2, TLN2, MAFF, GPR180, CTNNBL1, RBFOX1, CNOT6L, RHPN1, MYL9, PCCB, DAZAP1, CDH8, EFNB2, MBOAT1, SRRM2, TSC22D2, NAA11, INSR, TCF4, NAA30, MEIKIN, UNC5A, SREBF1, FGR, FCHO2, VSNL1, SYNCRIP, PKN2, C11orf58, GPR26
